Paper: PMC10726903
Source: Rummagene, which extracts columns of genes from supplementary tables. Genes are given as human symbols even where the study used another organism, and not in the table's order.

Column: CAM4-12-21111-s005.docx-0-Gene
Caption: 0%, p = 0.03 mutations than those with PTPN11 wt (Figure S2 and Table **S1**)  Table S1  Click here for additional data file
Genes (33): EZH2 CEBPA SF3B1 NRAS RUNX1 BCORL1 U2AF1 KMT2C CSF3R CBL KMT2D USH2A ETV6 NOTCH1 KRAS TP53 SRSF2 ASXL1 TET2 DNMT3A GATA2 NPM1 BCOR IDH1 SH2B3 CSMD1 JAK3 WT1 IKZF1 IDH2 NF1 STAG2 PHF6
